Paper: PMC12695616
Gene lists read by software from the paper's tables and supplementary files (Rummagene). Names were converted to human gene symbols, whatever the organism studied; row order is not kept.

Column: DataSheet1.pdf-12-
Genes (6): RPS13 RPS15 RPS16 RPS17 RPS18 RPS19
